Paper: PMC13658156
Source: Rummagene, which extracts columns of genes from supplementary tables. Genes are given as human symbols even where the study used another organism, and not in the table's order.

Column: 44321_2026_497_MOESM5_ESM.xlsx-RESULTS-Genotype; 44321_2026_497_MOESM7_ESM.xlsx-RESULTS-Unnamed_1
Genes (95): TCF4, FDXR, ELAC2, SURF1, NDUFS1, NARS2, WARS2, TRIT1, CARS2, ETFDH, UQCRFS1, PYGM, TOP3A, UQCRC2, TRMT10C, TARS2, MRPS16, MRPL44, AIFM1, MTRFR, NUBPL, EARS2, RMND1, MTFMT, DMD, COL6A2, BOLA3, DYSF, UQCRQ, LIAS, TMEM126B, MT-ND5, NDUFB10, MMUT, NDUFS4, SHMT2, EIF2AK3, PDE12, BCS1L, AARS2, QRSL1, PDHX, ATP5PO, SCO1, DARS2, RARS2, SARS2, MT-ND3, PEX6, NDUFV1, TMEM70, ECHS1, VARS2, PCCA, FXN, NDUFS2, MT-ATP6, LIPT1, POLG, MT-ND6, SLC25A26, FARS2, LRPPRC, ATP5F1D, IARS2, NDUFAF8, SDHAF1, COQ8A, SDHA, NDUFAF2, PMPCB, SUCLA2, MRPS22, NDUFAF6, FASTKD5, MRPL39, SCO2, MRPS18C, GATC, GAA, GLRX5, PDHA1, MRPS2, TUFM, SUCLG1, MTO1, MT-ND1, GFM1, NDUFB8, PPA2, NDUFAF5, ACAD9, ATP7A, SERAC1, NGLY1

Column: 44321_2026_497_MOESM6_ESM.xlsx-RESULTS-Unnamed_1
Genes (94): TMEM70, MMUT, NUBPL, TCF4, MT-ND6, COL6A2, TMEM126B, TUFM, WARS2, SLC25A26, MRPS2, MRPL44, MRPS18C, NDUFAF5, FXN, TRIT1, CARS2, QRSL1, MRPS22, PDHA1, FASTKD5, SARS2, ATP5F1D, PYGM, UQCRQ, PDE12, FDXR, NDUFB8, MRPL39, TOP3A, DYSF, ATP7A, AIFM1, SURF1, UQCRC2, ECHS1, FARS2, PDHX, SUCLG1, MT-ND1, MT-ND3, SDHA, NARS2, TARS2, MTRFR, PCCA, MTFMT, GAA, LRPPRC, NDUFAF2, MT-ATP6, DARS2, ELAC2, GLRX5, EARS2, NDUFAF6, COQ8A, ETFDH, DMD, LIPT1, SHMT2, NDUFB10, AARS2, SCO2, GATC, VARS2, BOLA3, RARS2, NDUFAF8, LIAS, BCS1L, TRMT10C, SDHAF1, GFM1, NGLY1, POLG, RMND1, NDUFS4, IARS2, SCO1, MT-ND5, PPA2, PMPCB, MTO1, ATP5PO, NDUFS1, NDUFS2, EIF2AK3, MRPS16, PEX6, SERAC1, NDUFV1, SUCLA2, ACAD9
